Gene lists read by software from the paper's tables and supplementary files (Rummagene). Names were converted to human gene symbols, whatever the organism studied; row order is not kept.

Genes (2167): AAAS, AAR2, AASS, AATF, ABCB7, ABCD3, ABCE1, ABCF1, ABCF2, ABHD12, ABHD14B, ABR, ABT1, ACACA, ACAD11, ACADM, ACADSB, ACAT1, ACAT2, ACLY, ACOT8, ACOT9, ACTA2, ACTB, ACTC1, ACTL6A, ACTR1A, ACTR2, ACTR3, ACTR5, ADAMTS1, ADAR, ADNP, ADRM1, AEBP2, AFF4, AFG2A, AFG2B, AFG3L2, AGAP1, AGAP3, AGK, AGPS, AHCYL2, AHDC1, AHSA1, AIFM1, AIMP1, AIMP2, AIP, AIRIM, AK2, AKAP13, AKAP8, AKAP8L, AKR1B1, ALDH18A1, ALDH1B1, ALDH1L2, ALDH2, ALDH3A2, ALDOA, ALG13, ALMS1, AMBRA1, AMER1, AMFR, AMMECR1L, AMOT, ANAPC1, ANAPC7, ANGEL2, ANK3, ANKFY1, ANKHD1, ANKRD17, ANKRD28, ANKRD54, ANLN, ANP32E, ANXA5, AP1B1, AP1M1, AP2A1, AP2A2, AP2B1, AP2M1, AP3B1, AP3D1, AP3M1, APBB1, APRT, AQR, ARAF, ARCN1, ARF1, ARF4, ARFGEF1, ARHGAP17, ARHGAP19, ARHGDIA, ARHGEF17, ARHGEF2, ARHGEF40, ARID1A, ARID3B, ARID4A, ARID4B, ARK2N, ARL1, ARL8B, ARMC6, ARMCX5, ARRB2, ASCC2, ASCC3, ASF1B, ASH1L, ASH2L, ASPH, ASPM, ATAD3A, ATAD3B, ATAD5, ATF7IP, ATG2B, ATM, ATP1A1, ATP1B3, ATP2A2, ATP5F1A, ATP5F1B, ATP5F1C, ATP5IF1, ATP5PB, ATP5PD, ATP5PF, ATP5PO, ATP6V0C, ATP6V1A, ATP6V1B2, ATXN2, ATXN7, AUP1, AURKB, AXIN1, B3GAT3, B4GAT1, BACC1, BAG2, BAG3, BAG4, BAG5, BAG6, BAIAP2, BANF1, BARD1, BAZ1A, BAZ1B, BBS1, BBX, BCAP31, BCAS3, BCCIP, BCKDHA, BCKDHB, BCKDK, BCLAF1, BCOR, BCORL1, BCR, BCS1L, BDP1, BIRC6, BLM, BLVRA, BMS1, BOLA2B, BOP1, BRAT1, BRCA1, BRCA2, BRCC3, BRD4, BRD7, BRD9, BRIX1, BRMS1, BTAF1, BTF3, BUB1, BUB3, BUD31, BYSL, BZW1, C19orf25, C1QBP, C1orf35, CABIN1, CACYBP, CAD, CALM2, CALU, CAMK2D, CAMK2G, CAMSAP1, CAMSAP2, CAMSAP3, CAND1, CAND2, CANX, CAPN1, CAPNS1, CAPZA1, CAPZA2, CAPZB, CARM1, CBS, CBX1, CBX2, CBX3, CBX4, CBX6, CCAR2, CCDC47, CCDC77, CCDC8, CCDC88A, CCDC93, CCDC97, CCNT1, CCP110, CCT2, CCT3, CCT4, CCT5, CCT6A, CCT7, CCT8, CCZ1B, CD2BP2, CDC20, CDC27, CDC37, CDC42, CDC42EP1, CDC45, CDC5L, CDC6, CDC7, CDC73, CDCA8, CDIPT, CDK1, CDK11B, CDK17, CDK2, CDK4, CDK5RAP1, CDK5RAP2, CDK9, CDKAL1, CDKN2A, CDS2, CDT1, CENPF, CENPH, CENPT, CEP131, CEP164, CEP170, CEP170B, CEP295, CEP350, CEP43, CEP55, CEP57, CEP70, CEP78, CEP95, CEPT1, CERK, CERS2, CETN2, CFAP20, CFL1, CFL2, CHD3, CHD4, CHD6, CHD8, CHEK1, CHEK2, CHERP, CHID1, CHLSN, CHORDC1, CHPF, CHPF2, CHTF18, CHTF8, CIAO2B, CIBAR1, CIP2A, CKAP2, CKAP4, CKAP5, CKB, CKMT1A, CLASP1, CLASP2, CLGN, CLINT1, CLK1, CLK3, CLN6, CLP1, CLPB, CLPX, CLTA, CLTC, CMAS, CNKSR3, CNNM3, CNOT1, CNOT10, CNOT2, CNP, COG4, COMMD3-BMI1, COPA, COPB1, COPB2, COPE, COPG1, COPG2, COQ8A, COQ8B, CORO1C, CORO7-PAM16, COX11, COX5A, COX6A1, COXFA4, CPNE3, CPS1, CPSF1, CPSF2, CPSF3, CPSF6, CPVL, CRAMP1, CRKL, CRTAP, CRTC2, CSDE1, CSE1L, CSNK1A1, CSNK1D, CSNK1E, CSNK2A1, CSNK2A2, CSNK2B, CSTB, CTH, CTNNA1, CTNND1, CTPS1, CTR9, CTSB, CTTN, CUL2, CUL3, CUL4B, CUL7, CUTA, CWC27, CWF19L2, CXXC1, CYB5R3, CYFIP1, DAP3, DARS1, DARS2, DAXX, DCAF10, DCAF11, DCAF13, DCAF7, DCAF8, DCLRE1B, DCP1A, DCTN1, DCTN2, DCTPP1, DCUN1D5, DCXR, DDB1, DDHD2, DDTL, DDX1, DDX11, DDX17, DDX18, DDX19B, DDX20, DDX21, DDX23, DDX24, DDX39A, DDX39B, DDX3X, DDX41, DDX42, DDX46, DDX47, DDX49, DDX5, DDX52, DDX54, DDX6, DDX60, DEK, DENND11, DENND6A, DEPDC1, DGKE, DGKZ, DHFR, DHX15, DHX16, DHX34, DHX36, DHX37, DHX38, DHX40, DHX9, DIAPH1, DIAPH3, DICER1, DIDO1, DIMT1, DIS3, DKC1, DLAT, DLD, DLST, DMAP1, DNA2, DNAJA1, DNAJA2, DNAJA3, DNAJB1, DNAJB11, DNAJB12, DNAJB2, DNAJB4, DNAJB5, DNAJB6, DNAJC10, DNAJC16, DNAJC7, DNAJC8, DNM2, DNMT1, DNTTIP1, DNTTIP2, DOCK6, DOCK7, DPF2, DPM1, DPY30, DPYSL4, DR1, DRG1, DSG2, DSP, DTWD2, DUS3L, DUSP11, DYNC1H1, DYNC1I2, DYNC1LI1, DYNC2I1, DYNC2I2, DYNLL1, DYNLL2, DYNLRB1, DYRK1A, E2F6, E2F7, EAPP, EARS2, EBNA1BP2, ECD, ECH1, ECHDC1, ECI1, ECPAS, ECT2, EDC3, EEF1A1, EEF1A2, EEF1B2, EEF1D, EEF1E1, EEF1G, EEF2, EFTUD2, EHMT1, EHMT2, EIF1AX, EIF2B2, EIF2B3, EIF2B4, EIF2S1, EIF2S3, EIF3A, EIF3B, EIF3CL, EIF3D, EIF3E, EIF3F, EIF3G, EIF3H, EIF3I, EIF3L, EIF3M, EIF4A1, EIF4A3, EIF4B, EIF4E2, EIF4ENIF1, EIF4G1, EIF4G2, EIF5, EIF5A, EIF5B, EIF6, ELAC2, ELAVL1, ELOA, ELOB, ELOC, ELP2, ELP4, EMC1, EMD, EME1, EN2, ENAH, ENO1, EP400, EPB41L4B, EPB41L5, EPRS1, ERAL1, ERCC1, ERCC2, ERCC3, ERCC4, ERCC6, ERCC6L, ERF, ERH, ERLIN2, ERP44, ESCO2, ESD, ESF1, ESPL1, ESS2, ESYT1, ESYT2, ETFA, EXOC1, EXOC2, EXOC4, EXOSC1, EXOSC10, EXOSC7, EYA4, EZH2, EZR, FAAP100, FAF2, FAHD2B, FAM120A, FAM193A, FAM76A, FAM91A1, FANCA, FANCD2, FANCI, FANCL, FAR1, FARS2, FARSA, FASN, FASTKD1, FASTKD2, FASTKD3, FASTKD5, FBL, FBXL12, FBXL3, FBXO3, FBXO7, FBXW11, FDXR, FEN1, FERMT2, FHL3, FHOD1, FIBP, FIP1L1, FKBP4, FKBP8, FLII, FLNA, FLNB, FLNC, FNTA, FOXC1, FOXF1, FOXG1, FOXK1, FOXK2, FOXM1, FOXRED2, FRG1, FTSJ1, FTSJ3, FUS, G3BP1, G3BP2, G6PD, GALK1, GALNT1, GANAB, GAPDH, GART, GATAD1, GATAD2A, GATAD2B, GATD3, GBF1, GCAT, GCDH, GCLM, GCN1, GDI1, GDI2, GEMIN4, GEMIN5, GEMIN7, GEMIN8, GET4, GFM2, GFPT1, GGH, GGT7, GIGYF2, GLA, GLI3, GLO1, GLT8D1, GLUD1, GMDS, GMPPA, GMPPB, GMPS, GNAS, GNB1, GNB2, GNL1, GNL2, GNL3, GNL3L, GOLGA2, GOLGA3, GOLGA4, GON4L, GOT2, GPATCH2, GPATCH4, GPI, GPKOW, GPN1, GPN2, GPN3, GPRASP2, GRB2, GRHPR, GRK6, GRN, GRPEL1, GRWD1, GSE1, GSPT2, GSTP1, GTF2E1, GTF2F1, GTF2H1, GTF2H2C, GTF2I, GTF3C1, GTF3C2, GTF3C3, GTF3C4, GTF3C5, GTF3C6, GTPBP1, GTPBP3, GTPBP4, GTPBP6, GTSE1, GUF1, GUSB, GYS1, GZF1, H1-2, H2AC18, H2AC6, H2AZ1, H2BC17, H2BC18, H3-3B, H3C14, H3C7, HACD3, HACL2, HADH, HADHA, HADHB, HASPIN, HAT1, HAUS1, HAUS2, HAUS4, HAUS5, HAUS6, HAUS7, HAUS8, HAX1, HBS1L, HCFC1, HDAC1, HDAC2, HDAC3, HDHD5, HDLBP, HEATR1, HEATR6, HECTD1, HELLS, HELZ, HERC2, HIGD1A, HIRA, HJURP, HK1, HLA-A, HLA-B, HLTF, HMG20B, HMGB1, HMOX2, HNRNPA0, HNRNPA1, HNRNPA2B1, HNRNPA3, HNRNPAB, HNRNPC, HNRNPD, HNRNPF, HNRNPH1, HNRNPH2, HNRNPH3, HNRNPK, HNRNPL, HNRNPLL, HNRNPM, HNRNPR, HNRNPU, HNRNPUL1, HOOK1, HOOK2, HOOK3, HOXD13, HPF1, HPRT1, HPS3, HPS6, HSD17B10, HSD17B12, HSD17B4, HSDL2, HSP90AA1, HSP90AB1, HSP90B1, HSPA14, HSPA1B, HSPA2, HSPA4, HSPA4L, HSPA6, HSPA8, HSPA9, HSPB1, HSPBP1, HSPD1, HSPH1, HTATSF1, HTRA2, HTT, HUWE1, IARS1, IARS2, IBA57, ICMT, IDE, IDH2, IDH3A, IDH3B, IDH3G, IFFO1, IFT122, IFT140, IFT172, IFT52, IFT56, IFT74, IGBP1, IGF2R, IK, ILF2, ILF3, ILK, ILKAP, IMMT, IMPDH2, INCENP, ING1, ING2, INPP5K, INTS1, INTS11, INTS12, INTS14, INTS2, INTS3, INTS4, INTS5, INTS6, INTS7, INTS9, INVS, IPO11, IPO4, IPO5, IPO7, IPO8, IPO9, IQGAP1, IQGAP2, IQGAP3, IQSEC1, IQSEC2, IRAK1, IRS4, ISOC2, ITCH, ITPRID2, IWS1, JADE1, JAK1, JMJD6, JPH1, KANK2, KANSL2, KARS1, KAT2A, KAT5, KATNA1, KATNB1, KCTD10, KCTD12, KDM1A, KDM1B, KDM3A, KDM3B, KDM4B, KGD4, KHDRBS1, KHSRP, KIAA0586, KIAA0753, KIAA1671, KIF11, KIF18A, KIF18B, KIF1B, KIF20B, KIF22, KIF23, KIF24, KIF2A, KIF2C, KIF5B, KIF7, KIFC1, KIRREL1, KMT2A, KNL1, KNOP1, KPNA1, KPNA2, KPNA3, KPNA4, KPNA6, KPNB1, KSR1, KTN1, L2HGDH, LAMTOR1, LAMTOR3, LANCL1, LANCL2, LAP3, LARP1, LARP4, LARP4B, LARP7, LARS1, LARS2, LAS1L, LBR, LCOR, LDHA, LDHB, LENG8, LGMN, LIG1, LIG3, LIMA1, LIN54, LIN9, LLGL1, LMAN1, LMNA, LMNB1, LONP1, LONP2, LPCAT1, LPCAT2, LRCH4, LRPPRC, LRRC1, LRRC41, LRRC47, LRRC59, LSM11, LSM12, LTA4H, LTN1, LTV1, LUC7L2, LUC7L3, LUZP1, LYPLA1, LYPLAL1, MACF1, MAD2L1, MADD, MAEA, MAGED1, MAGED2, MAGED4, MAN1B1, MANF, MAP1B, MAP1S, MAP2K2, MAP2K3, MAP2K7, MAP4, MAP4K4, MAP7, MAP7D1, MAP7D2, MAP7D3, MAP9, MAPK1, MAPKAP1, MAPRE1, MARCKSL1, MARK2, MARK3, MAST3, MAT2A, MATR3, MAX, MBD3, MBIP, MCCC2, MCM10, MCM2, MCM3, MCM3AP, MCM4, MCM5, MCM6, MCM7, MCM8, MCM9, MCMBP, MCRS1, MDH2, MDN1, MEAF6, MED1, MED12, MED14, MED26, MED28, MED29, MED6, MED8, MED9, MELK, MEPCE, METTL13, METTL15, MFAP1, MGA, MIA3, MICOS13, MICU1, MICU2, MIF, MIS18A, MIS18BP1, MKI67, MLF1, MLF2, MLLT1, MLLT11, MMGT1, MMS19, MNAT1, MOGS, MON2, MORC4, MOV10, MPHOSPH10, MPHOSPH8, MRE11, MRFAP1, MRM3, MRPL10, MRPL11, MRPL12, MRPL17, MRPL21, MRPL27, MRPL3, MRPL37, MRPL38, MRPL39, MRPL4, MRPL46, MRPL47, MRPL50, MRPL53, MRPS14, MRPS15, MRPS16, MRPS18B, MRPS22, MRPS24, MRPS25, MRPS26, MRPS27, MRPS31, MRPS34, MRPS35, MRPS5, MRPS6, MRPS9, MSH2, MSH3, MSH6, MSI1, MT-ATP8, MTA1, MTA2, MTA3, MTBP, MTCH2, MTCL2, MTDH, MTFR1L, MTG1, MTHFD1, MTHFD1L, MTHFD2, MTMR1, MTO1, MTPAP, MTPN, MTR, MTREX, MTX1, MTX2, MYBBP1A, MYBL2, MYCBP, MYCBP2, MYH10, MYH14, MYH9, MYL12B, MYL6, MYO1B, MYO1C, MYO1D, MYO5A, MYO6, MYO9A, MYO9B, MZT2B, NAA10, NACA, NAF1, NAMPT, NAP1L1, NAP1L4, NARF, NARS2, NASP, NAT10, NAV1, NBR1, NCAPD2, NCAPD3, NCAPG, NCAPG2, NCAPH, NCAPH2, NCBP1, NCLN, NCOR1, NCSTN, NDOR1, NDUFA5, NDUFA8, NDUFA9, NDUFB10, NDUFB4, NDUFS1, NDUFS2, NDUFS3, NDUFS5, NDUFV1, NEDD8, NEFM, NEK4, NELFB, NELFCD, NELFE, NET1, NEURL4, NF1, NFKBIL1, NFRKB, NFXL1, NIFK, NIP7, NIPSNAP1, NIPSNAP2, NISCH, NKAP, NME1-NME2, NOB1, NOC3L, NOC4L, NOL10, NOL11, NOL9, NOM1, NONO, NOP14, NOP2, NOP53, NOP56, NOP58, NOP9, NPHP4, NPLOC4, NPM1, NPM3, NR2F1, NR2F2, NRBP1, NSA2, NSF, NSMCE2, NSMCE3, NSMCE4A, NSUN2, NSUN5, NT5DC2, NTPCR, NUBP2, NUBPL, NUCLEOLIN, NUDT19, NUDT21, NUDT5, NUF2, NUFIP1, NUMA1, NUP107, NUP133, NUP153, NUP160, NUP188, NUP205, NUP210, NUP214, NUP50, NUP54, NUP85, NUP88, NUP93, NUS1, NVL, NXF1, NXN, OAT, OBI1, OCRL, OFD1, OGDH, OGFOD1, OGT, OPA1, ORC1, ORC3, ORC4, ORC5, OSBPL11, OSBPL3, OSBPL8, OSGEP, P3H1, P3H4, P4HA1, P4HA2, P4HB, PA2G4, PABIR2, PABPC1, PABPC4, PACS1, PAF1, PAICS, PAK4, PALB2, PALD1, PAPOLG, PARK7, PARP1, PARS2, PBRM1, PBX1, PBXIP1, PC, PCBP1, PCBP2, PCDH9, PCF11, PCGF1, PCGF6, PCID2, PCM1, PCMT1, PCNA, PCYT1A, PDCD11, PDCD2, PDE12, PDE4D, PDHA1, PDHB, PDHX, PDIA3, PDIA4, PDIA6, PDLIM7, PDS5A, PDS5B, PDXDC1, PDZD11, PELO, PELP1, PES1, PEX1, PEX3, PFAS, PFKL, PFKM, PFKP, PFN1, PGAM1, PGAM5, PGD, PGK1, PGRMC1, PHAF1, PHB1, PHB2, PHF3, PHF6, PHF8, PHGDH, PHLDB3, PI4KA, PIAS1, PIH1D1, PIK3R1, PIK3R2, PIK3R3, PIK3R4, PIP4K2C, PIP5K1A, PITPNB, PITX1, PITX2, PJA1, PKM, PKN2, PKN3, PKP2, PLCB3, PLCD3, PLCH1, PLD1, PLD2, PLEC, PLEKHA1, PLEKHA5, PLEKHG4, PLEKHH3, PLK1, PLOD1, PLRG1, PLS3, PML, PNKD, PNN, PNO1, PNPLA6, POLA1, POLA2, POLD1, POLD2, POLD3, POLDIP2, POLDIP3, POLE, POLE2, POLE3, POLQ, POLR1A, POLR1B, POLR1C, POLR2A, POLR2B, POLR2C, POLR2E, POLR2G, POLR2H, POLR3A, POLR3B, POLR3C, POLR3D, POLRMT, PON2, POP1, POP7, PPA2, PPAN-P2RY11, PPHLN1, PPIA, PPIB, PPIF, PPIH, PPIL4, PPIP5K2, PPM1F, PPM1G, PPOX, PPP1CA, PPP1CB, PPP1R12A, PPP1R35, PPP2CA, PPP2CB, PPP2R1A, PPP2R1B, PPP2R2A, PPP2R5C, PPP4C, PPP6C, PPP6R1, PPP6R3, PQBP1, PRC1, PRCC, PRDX1, PRDX2, PRDX3, PRDX6, PRIM1, PRIM2, PRKAB2, PRKAG1, PRKAR1A, PRKAR2A, PRKCI, PRKD2, PRKDC, PRMT1, PRMT5, PRPF19, PRPF3, PRPF31, PRPF38A, PRPF39, PRPF4, PRPF40A, PRPF6, PRPF8, PRPS1, PRR14, PRR14L, PRR5, PRRC2C, PSAP, PSAT1, PSIP1, PSMA1, PSMA2, PSMA4, PSMA5, PSMA6, PSMA7, PSMB1, PSMB2, PSMB4, PSMC1, PSMC2, PSMC3, PSMC4, PSMC5, PSMC6, PSMD1, PSMD10, PSMD11, PSMD12, PSMD13, PSMD14, PSMD2, PSMD3, PSMD6, PSMD7, PSME3, PTBP1, PTCD3, PTDSS1, PTOV1, PTPN13, PTPN14, PTRH1, PUF60, PUS1, PYCR1, PYCR2, PYGL, QPCTL, QTRT2, RAB11FIP1, RAB11FIP2, RAB11FIP5, RAB1B, RAB3GAP1, RAB7A, RABL3, RACGAP1, RACK1, RAD17, RAD23B, RAD50, RAD51B, RAD54L2, RADX, RAE1, RAF1, RALGAPB, RALY, RAN, RANBP1, RANBP2, RANBP6, RANBP9, RANGAP1, RAPGEF6, RARS1, RARS2, RAVER1, RB1, RBBP4, RBBP5, RBBP7, RBFA, RBFOX2, RBM10, RBM15, RBM23, RBM25, RBM26, RBM27, RBM33, RBM34, RBM39, RBM42, RCC2, RCN1, RCN2, RECQL4, RFC1, RFC2, RFC3, RFC4, RFC5, RFWD3, RGPD3, RGPD8, RHOA, RHOT1, RHOT2, RHPN2, RICTOR, RIF1, RIOK3, RIPK4, RLIM, RNASEH2A, RNF10, RNF126, RNF130, RNF138, RNF2, RNF31, RNF40, RNF41, RNH1, RNPS1, RO60, RPA1, RPA2, RPA3, RPF2, RPL10, RPL10A, RPL11, RPL12, RPL13, RPL14, RPL15, RPL17, RPL18, RPL18A, RPL19, RPL21, RPL22, RPL22L1, RPL23, RPL23A, RPL24, RPL26, RPL27, RPL27A, RPL28, RPL3, RPL30, RPL31, RPL32, RPL35, RPL36, RPL37A, RPL38, RPL4, RPL5, RPL6, RPL7, RPL7A, RPL8, RPL9, RPLP0, RPLP1, RPLP2, RPN1, RPN2, RPP30, RPRD1A, RPRD1B, RPRD2, RPS10, RPS11, RPS12, RPS13, RPS14, RPS15, RPS15A, RPS16, RPS17, RPS18, RPS19, RPS19BP1, RPS2, RPS20, RPS23, RPS24, RPS25, RPS26, RPS27, RPS28, RPS3, RPS3A, RPS4X, RPS5, RPS6, RPS6KA3, RPS7, RPS8, RPS9, RPSA, RPUSD2, RRBP1, RRM1, RRM2B, RRP1, RRP12, RRP1B, RSAD1, RSU1, RTCB, RTEL1, RTKN, RUSF1, RUVBL1, RUVBL2, RWDD1, SACK1H, SACM1L, SAE1, SALL2, SAMD1, SAMHD1, SAP130, SAP30, SAP30L, SARS2, SART1, SART3, SBF1, SBF2, SBNO1, SCAF1, SCAI, SCAND3, SCFD1, SCNM1, SCO2, SCRIB, SDF2L1, SDF4, SDHA, SDHB, SEC13, SEC16A, SEC23A, SEC23B, SEC31A, SEC61A1, SEC61A2, SEC63, SENP1, SENP2, SENP3, SENP6, SERAC1, SERBP1, SERPINH1, SET, SETD1A, SETD2, SETD5, SETDB1, SF1, SF3A1, SF3A2, SF3A3, SF3B1, SF3B2, SF3B3, SF3B4, SF3B6, SFPQ, SFXN4, SGO1, SGO2, SGPL1, SGSM3, SHMT1, SHMT2, SHPRH, SIMC1, SIN3A, SIN3B, SINHCAF, SIPA1L2, SKIC3, SKIC8, SKP1, SLBP, SLC1A5, SLC25A1, SLC25A10, SLC25A11, SLC25A13, SLC25A17, SLC25A22, SLC25A3, SLC25A30, SLC25A5, SLC25A6, SLC35E1, SLC3A2, SLC4A1AP, SLIT2, SLK, SLU7, SLX9, SMARCA1, SMARCA4, SMARCA5, SMARCB1, SMARCC1, SMARCC2, SMARCD2, SMC1A, SMC2, SMC3, SMC4, SMC6, SMG7, SMG8, SMN2, SMTN, SMU1, SNAP47, SNAPC3, SNAPC4, SND1, SNRNP200, SNRNP40, SNRNP70, SNRPA, SNRPA1, SNRPB, SNRPB2, SNRPD1, SNRPD2, SNRPE, SNRPF, SNW1, SNX18, SNX9, SOD1, SON, SP1, SPART, SPATS2, SPC24, SPEN, SPHK2, SPICE1, SPINDOC, SPNS1, SPOUT1, SPTAN1, SPTBN1, SPTLC1, SPTLC2, SPTY2D1, SQSTM1, SREBF2, SRGAP2, SRP14, SRP68, SRP9, SRPRA, SRPRB, SRRM2, SRSF2, SRSF9, SSB, SSBP1, SSR1, SSR3, SSR4, SSRP1, ST13, STAG2, STAT3, STAU1, STIP1, STK10, STK3, STK4, STMN1, STOML2, STRAP, STRN, STT3B, STUB1, STX18, SUB1, SUCLA2, SUCLG1, SUCLG2, SUDS3, SUGP2, SUGT1, SULF2, SUN2, SUPT16H, SUPT5H, SWT1, SYMPK, SYNCRIP, TADA2B, TADA3, TAF1, TAF10, TAF1B, TAF1C, TAF4, TAF5L, TAF6L, TAF7, TAF8, TAF9B, TAGLN2, TANGO6, TARDBP, TARS1, TARS2, TASOR, TASOR2, TATDN2, TBC1D10B, TBC1D4, TBC1D9B, TBCB, TBL1XR1, TBL2, TC2N, TCAF1, TCERG1, TCF25, TCF7, TCOF1, TCP1, TECR, TELO2, TERF2, TERF2IP, TFAM, TFB1M, TFB2M, TFDP1, TFIP11, TGS1, THADA, THAP5, THOC2, THOC5, THOC7, THRAP3, THTPA, TICRR, TIGD5, TIMELESS, TIMM23, TIMM50, TIPRL, TK1, TKT, TLE4, TLK2, TLN1, TM9SF3, TMA16, TMCO1, TMED10, TMEM131, TMEM165, TMEM263, TMEM33, TMEM39A, TMEM43, TMPO, TMX3, TNPO1, TNRC18, TOM1, TOMM70, TONSL, TOP1, TOP2A, TOP2B, TOP3A, TOR1AIP1, TOR1AIP2, TP53, TP73, TPI1, TPP1, TPR, TPX2, TRABD, TRAFD1, TRAM1, TRAPPC8, TRIM27, TRIM28, TRIM32, TRIM33, TRIM37, TRIP12, TRIP13, TRIP6, TRMT10C, TRMT11, TRMT112, TRMT1L, TRMT2A, TRMT44, TRPT1, TRRAP, TRUB2, TSC2, TSEN34, TSLIG3A, TSNAX, TSPYL1, TSPYL2, TSPYL4, TSR1, TTC21B, TTC27, TTC28, TTC5, TTF2, TTK, TTLL12, TUBA1A, TUBA1C, TUBA4A, TUBAL3, TUBB, TUBB2A, TUBB2B, TUBB3, TUBB4A, TUBB4B, TUBB6, TUBB8, TUBG1, TUBGCP2, TUBGCP3, TUFM, TXN, TXNRD1, TYK2, TYMS, U2AF1, U2AF2, U2SURP, UBAP2L, UBE2G2, UBE3C, UBN1, UBN2, UBR4, UBR5, UBTF, UBXN1, UCK2, UCKL1, UFL1, UGGT1, UGGT2, UMPS, UNC45A, UPF1, UPF2, UPF3B, UQCRC2, URB1, URB2, URI1, USO1, USP1, USP11, USP16, USP19, USP22, USP39, USP46, USP7, USP9X, UTP11, UTP14A, UTP15, UTP18, UTP4, UTRN, VAPA, VAPB, VARS1, VARS2, VAT1, VBP1, VCP, VIM, VMP1, VPS13A, VPS33A, VPS33B, VPS4A, VPS4B, VPS50, VPS51, VPS53, VPS72, VRK2, VWA8, WAPL, WARS1, WDHD1, WDR11, WDR12, WDR18, WDR26, WDR3, WDR36, WDR48, WDR5, WDR55, WDR59, WDR6, WDR73, WDR76, WDR77, WDR82, WIZ, WNK1, WRNIP1, WT1, XAB2, XPC, XPO1, XPO5, XPOT, XRCC1, XRCC5, XRCC6, XRN1, XRN2, YARS1, YBX1, YEATS4, YME1L1, YTHDC2, YTHDF2, YWHAB, YWHAE, YWHAG, YWHAH, YWHAQ, YWHAZ, YY1, ZBED5, ZBTB11, ZBTB24, ZBTB35, ZC3H11A, ZC3H18, ZC3H3, ZC3HAV1, ZFC3H1, ZFPM1, ZIC4, ZKSCAN1, ZKSCAN8, ZMYM1, ZMYM2, ZMYM3, ZNF106, ZNF12, ZNF121, ZNF148, ZNF195, ZNF200, ZNF205, ZNF215, ZNF226, ZNF234, ZNF24, ZNF251, ZNF281, ZNF3, ZNF318, ZNF320, ZNF324, ZNF326, ZNF430, ZNF445, ZNF451, ZNF460, ZNF512, ZNF512B, ZNF566, ZNF574, ZNF589, ZNF623, ZNF629, ZNF638, ZNF644, ZNF655, ZNF687, ZNF746, ZNF770, ZNF81, ZNG1E, ZNHIT6, ZNRD2, ZW10, ZWILCH, ZWINT, ZXDC
Column: pone.0259128.s010.xlsx-BRMS1_S237A-Unnamed_0; pone.0259128.s010.xlsx-BRMS1_S237A-Unnamed_34
Caption: tag alone. A total of 15 purifications were completed and 5085 prey proteins identified (**S1 File**)  (XLSX)  Click here for additional data file

Genes (1626): AAAS, AAR2, AARS1, AASS, AATF, ABCD3, ABCE1, ABCF1, ABCF2, ABHD10, ABHD12, ABHD14B, ABT1, ACAD11, ACADM, ACAT1, ACBD3, ACIN1, ACLY, ACOT8, ACSL3, ACTB, ACTC1, ACTL6A, ACTR1A, ACTR2, ACTR3, ADAR, AEBP2, AFG2A, AFG2B, AGAP1, AGAP3, AGK, AGPS, AGTPBP1, AHDC1, AHR, AHSA1, AIFM1, AIMP1, AIMP2, AIP, AK2, AKAP13, AKAP8L, ALDH18A1, ALDH1B1, ALDH1L2, ALDH2, ALDH3A2, ALDOA, ALG1, ALG13, ALMS1, AMBRA1, AMOT, ANAPC1, ANAPC7, ANGEL2, ANKHD1, ANKRD17, ANP32E, AP1B1, AP2A1, AP2A2, AP2B1, AP2M1, AP3D1, AP3M1, APRT, ARAF, ARCN1, ARHGAP17, ARHGAP19, ARHGEF2, ARHGEF40, ARID4A, ARID4B, ARL1, ARMCX5, ARRB2, ASCC2, ASCC3, ASH1L, ASH2L, ASNS, ASPH, ASPM, ATAD3A, ATAD3B, ATAD5, ATIC, ATP1A1, ATP1B3, ATP2A2, ATP5F1A, ATP5F1B, ATP5F1C, ATP5IF1, ATP5PB, ATP5PD, ATP5PO, ATP6V0C, ATP6V1A, ATP6V1B2, ATXN7, AUP1, AURKB, B4GAT1, BAG2, BAG3, BAG4, BAG5, BAG6, BAHCC1, BAIAP2, BANF1, BAZ1A, BBS1, BBX, BCCIP, BCKDHA, BCOR, BCORL1, BIRC6, BLVRA, BOP1, BRAT1, BRCA1, BRCA2, BRIP1, BRMS1, BTAF1, BTF3, BUB3, BYSL, BZW1, C1QBP, C1orf52, C8orf33, CACYBP, CAD, CALM2, CAMK2D, CAMK2G, CAMSAP2, CAMSAP3, CAND1, CAND2, CANX, CAPZA1, CAPZA2, CAPZB, CBX2, CBX3, CBX4, CBX6, CCAR2, CCDC47, CCDC8, CCDC88A, CCDC93, CCNT1, CCP110, CCT2, CCT3, CCT4, CCT5, CCT6A, CCT7, CCT8, CD2BP2, CDC20, CDC27, CDC37, CDC42EP1, CDC5L, CDC7, CDC73, CDCA2, CDCA8, CDK1, CDK2, CDK5, CDK5RAP1, CDKAL1, CDKN2A, CENPE, CENPF, CENPP, CENPT, CEP170, CEP350, CEP43, CEP55, CEP57, CEP78, CEP95, CEPT1, CETN2, CFL1, CFL2, CHCHD6, CHD4, CHD6, CHD7, CHD8, CHORDC1, CHP1, CHPF2, CHTF18, CHTOP, CIAO1, CKAP2, CKAP5, CKB, CKMT1A, CLASP2, CLINT1, CLN6, CLP1, CLPB, CLPX, CLTA, CLTC, CNNM3, CNP, COG3, COMMD2, COPA, COPB1, COPB2, COPE, COPG1, COPG2, COPS3, COQ8A, COQ8B, COX4I1, CPNE3, CPS1, CPSF1, CPSF2, CPSF3, CPSF6, CRAMP1, CRKL, CRTAP, CRTC2, CRYBG3, CSE1L, CSNK1A1, CSNK1E, CSNK2A1, CSNK2A2, CSNK2B, CSTB, CSTF1, CTBP1, CTNND1, CTPS1, CTR9, CTSB, CTTN, CUL1, CUTA, CWC27, CWF19L2, CYFIP1, DACH1, DAP3, DARS1, DARS2, DAXX, DCAF7, DCP1A, DCTN1, DCTN2, DCTPP1, DCXR, DDB1, DDX1, DDX11, DDX17, DDX19B, DDX20, DDX21, DDX23, DDX24, DDX39A, DDX39B, DDX3X, DDX41, DDX42, DDX46, DDX47, DDX5, DDX52, DENND4A, DHFR, DHX15, DHX16, DHX30, DHX33, DHX34, DHX38, DHX40, DHX9, DIAPH1, DIAPH3, DICER1, DIDO1, DIMT1, DIS3, DKC1, DLAT, DLD, DLST, DMAC2, DMAP1, DNA2, DNAJA1, DNAJA2, DNAJA3, DNAJB1, DNAJB11, DNAJB12, DNAJB2, DNAJB6, DNAJC10, DNAJC16, DNAJC7, DNAJC8, DNM2, DNMT1, DNTTIP1, DNTTIP2, DOCK7, DPF2, DPM1, DPP9, DPY30, DSP, DTWD2, DUSP11, DUT, DYNC1H1, DYNC1I2, DYNC1LI1, DYNLL1, DYNLL2, DYRK1A, EAF1, EAPP, EARS2, ECD, ECH1, ECHDC1, ECI1, ECPAS, ECT2, EDC3, EEF1A1, EEF1A2, EEF1B2, EEF1G, EEF2, EFTUD2, EHMT1, EHMT2, EIF2B2, EIF2B4, EIF2S1, EIF2S2, EIF2S3, EIF3A, EIF3B, EIF3CL, EIF3D, EIF3E, EIF3F, EIF3G, EIF3H, EIF3I, EIF3L, EIF3M, EIF4A1, EIF4A3, EIF4B, EIF4G1, EIF4G2, EIF4H, EIF5A, EIF5B, EIF6, ELAC2, ELAVL1, ELOA, ELOB, EMC1, EMD, ENAH, ENO1, EP400, EPB41L5, EPRS1, ERAL1, ERCC3, ERF, ERH, ERP44, ESF1, ESS2, ESYT2, ETFA, EXOC1, EXOC4, EXOSC1, EXOSC10, EZH2, FAAP100, FAF2, FAM193A, FAM199X, FANCD2, FANCI, FAR1, FARSA, FASN, FASTKD5, FBL, FBXL12, FDXR, FEN1, FHL3, FHOD1, FILIP1L, FIP1L1, FKBP4, FKBP8, FLII, FLNA, FLNB, FLNC, FOXC1, FOXF1, FOXG1, FOXK1, FOXK2, FPGS, FRG1, FTSJ1, FUS, G3BP1, GALK1, GANAB, GAPDH, GART, GATAD1, GATAD2B, GBA1, GBF1, GCAT, GCDH, GCN1, GDI1, GDI2, GEMIN4, GEMIN5, GFM2, GFPT1, GFPT2, GGCX, GGT7, GID8, GIGYF2, GLUD1, GMDS, GMPPA, GMPPB, GMPS, GNAS, GNB2, GNL1, GNL2, GNL3, GNL3L, GOLGA2, GOT2, GPATCH4, GPI, GPN3, GPRASP2, GRB2, GRK6, GRN, GRWD1, GSE1, GSTP1, GTF2F1, GTF2H2C, GTF2I, GTF3C1, GTF3C2, GTF3C3, GTF3C4, GTF3C5, GTF3C6, GTPBP1, GTPBP3, GTPBP4, GTPBP6, GTSE1, GUF1, GYS1, H1-10, H1-2, H2AC11, H2AC18, H2AZ1, H2BC18, H3-3B, H3C14, H3C7, HACD3, HACL2, HADH, HADHA, HADHB, HASPIN, HAT1, HAUS1, HAUS6, HAUS7, HAUS8, HAX1, HBS1L, HCFC1, HDAC1, HDAC2, HDAC3, HDHD5, HDLBP, HEATR1, HEATR6, HECA, HECTD1, HELLS, HERC2, HIGD1A, HIRA, HJURP, HK1, HK2, HLA-A, HLA-B, HLA-C, HLTF, HMGB1, HMGXB4, HNRNPA1, HNRNPA2B1, HNRNPA3, HNRNPC, HNRNPD, HNRNPF, HNRNPH1, HNRNPH2, HNRNPH3, HNRNPK, HNRNPL, HNRNPM, HNRNPR, HNRNPU, HNRNPUL1, HPRT1, HPS3, HPS6, HRNR, HSD17B12, HSDL2, HSP90AA1, HSP90AB1, HSP90B1, HSPA14, HSPA1B, HSPA2, HSPA4, HSPA4L, HSPA6, HSPA8, HSPA9, HSPB1, HSPBP1, HSPD1, HSPH1, HUWE1, HYOU1, IARS1, IARS2, IBA57, ICMT, IDH2, IDH3A, IGF2BP1, IK, ILF2, ILF3, ILK, ILKAP, IMMT, IMPDH2, ING1, ING2, INTS1, INTS12, INTS3, INTS9, IPO11, IPO4, IPO5, IPO7, IPO9, IQCB1, IQGAP1, IQGAP2, IQGAP3, IQSEC1, IQSEC2, IRAK1, IRS4, ITCH, ITPA, IWS1, JAK1, JPH1, JUP, KANSL2, KATNA1, KCMF1, KCTD12, KDM1A, KDM3B, KDM4B, KHDRBS1, KHSRP, KIAA0586, KIAA1586, KIAA1671, KIF11, KIF18B, KIF1B, KIF23, KIF2A, KIF2C, KIF7, KLC1, KMT2A, KNOP1, KPNA1, KPNA2, KPNA3, KPNA4, KPNA6, KPNB1, KPRP, KSR1, KTN1, L2HGDH, LARP1, LARP4B, LARS1, LAS1L, LBR, LDHA, LDHB, LENG8, LGMN, LIN9, LLGL1, LMAN1, LMNA, LMNB1, LMNB2, LONP2, LPCAT1, LPCAT4, LRCH3, LRPPRC, LRRC41, LRRC47, LRRC59, LSG1, LSM11, LSM12, LSM14B, LTA4H, LTN1, LTV1, LUC7L2, LUC7L3, LYAR, MAEA, MAGED1, MAGED2, MAGED4, MAGOH, MAN1B1, MAP1B, MAP2K7, MAP4, MAP4K4, MAP7D1, MAP7D2, MAP7D3, MAPKAP1, MAPRE1, MAPRE2, MARCKS, MARK2, MARK3, MATR3, MBD3, MCCC2, MCM10, MCM3, MCM3AP, MCM4, MCM5, MCM7, MCM8, MCMBP, MCRS1, MDH1, MDH2, MDN1, MED1, MED12, MED25, MELK, MEPCE, METTL13, METTL15, MFAP1, MIA3, MICOS13, MICU1, MICU2, MIF, MIS18BP1, MKI67, MLF1, MLF2, MLLT11, MLST8, MMS19, MOGS, MORC2, MORF4L1, MOV10, MRE11, MRPL10, MRPL11, MRPL12, MRPL21, MRPL22, MRPL37, MRPL4, MRPL43, MRPL47, MRPL50, MRPL53, MRPS16, MRPS17, MRPS18B, MRPS22, MRPS25, MRPS26, MRPS27, MRPS31, MRPS34, MRPS35, MRPS5, MRPS6, MSH2, MSH6, MSI1, MSN, MT-CO2, MTA1, MTA2, MTBP, MTFR1L, MTG2, MTHFD1, MTHFD1L, MTHFD2, MTMR1, MTO1, MTPAP, MTR, MTREX, MTX2, MYBBP1A, MYBL2, MYCBP2, MYH10, MYH14, MYH9, MYL12A, MYL6, MYO1B, MYO1C, MYO6, MYO9A, MYO9B, MZT2A, MZT2B, NAA10, NAA15, NACA, NAF1, NAMPT, NAP1L1, NAP1L4, NASP, NAT10, NCAPD2, NCAPD3, NCAPG2, NCAPH, NCAPH2, NCBP1, NCOR1, NDUFA8, NDUFA9, NDUFB10, NDUFB4, NDUFS2, NDUFS3, NEK4, NEK7, NELFA, NELFCD, NET1, NEURL4, NF1, NFKBIL1, NFRKB, NFXL1, NIPSNAP1, NIPSNAP2, NISCH, NKAP, NME1-NME2, NMT1, NOC4L, NOL10, NOL11, NOL9, NOM1, NONO, NOP53, NOP56, NOP58, NOP9, NPM1, NPM3, NPTXR, NR2F2, NSF, NSMCE4A, NSUN2, NSUN5, NT5DC2, NTPCR, NUBPL, NUCLEOLIN, NUDC, NUDT21, NUFIP1, NUMA1, NUP107, NUP133, NUP153, NUP155, NUP160, NUP188, NUP205, NUP210, NUP214, NUP85, NUP88, NUP93, NUP98, NVL, OAT, OBI1, OBSL1, OFD1, OGDH, OGT, OPA1, ORC3, ORC5, OSBPL11, OSGEP, P3H1, P3H4, P4HA1, P4HA2, P4HB, PA2G4, PABPC1, PABPC4, PAICS, PARP1, PARS2, PAWR, PBRM1, PBXIP1, PCBP1, PCBP2, PCGF1, PCMT1, PCNA, PCYT1A, PDCD11, PDCD2, PDCD6IP, PDHA1, PDHB, PDIA4, PDIA6, PDK1, PDS5A, PDZD11, PEF1, PELO, PES1, PEX1, PEX3, PFAS, PFKL, PFKM, PFKP, PFN1, PGAM1, PGAM5, PGK1, PGRMC1, PHB1, PHB2, PHF3, PHF6, PHF8, PHGDH, PHLDB3, PI4KA, PIAS1, PIGX, PIH1D1, PIK3R1, PIK3R2, PIK3R4, PIN1, PIP5K1A, PITRM1, PITX2, PKM, PKN2, PKP2, PLCH1, PLD2, PLEC, PLEKHA5, PLEKHG4, PLEKHH3, PLK1, PLOD1, PLOD3, PLRG1, PLS3, PML, PNKD, PNMA8A, PNN, PNP, PNPLA6, POLA1, POLA2, POLD1, POLD2, POLD3, POLDIP2, POLDIP3, POLE, POLE2, POLE3, POLR1A, POLR1B, POLR1C, POLR2A, POLR2B, POLR2C, POLR2E, POLR3A, POLR3D, POLRMT, POP1, PPA1, PPIA, PPIB, PPIF, PPIH, PPIL4, PPM1G, PPP1CA, PPP1CB, PPP1R10, PPP1R7, PPP2CA, PPP2R1A, PPP2R2A, PPP2R5C, PPP4C, PPP6C, PPP6R1, PPP6R3, PQBP1, PRC1, PRCC, PRDX1, PRDX2, PRDX3, PRDX6, PRIM2, PRKAG1, PRKAR1A, PRKAR2A, PRKCI, PRKCSH, PRKDC, PRMT1, PRMT2IP, PRMT5, PRPF19, PRPF3, PRPF31, PRPF38A, PRPF39, PRPF4, PRPF40A, PRPF6, PRPF8, PRPS1, PRR14L, PRR5, PRRC2A, PSMA2, PSMA4, PSMA5, PSMA6, PSMA7, PSMB1, PSMB2, PSMB4, PSMC1, PSMC2, PSMC3, PSMC4, PSMC5, PSMC6, PSMD1, PSMD10, PSMD11, PSMD13, PSMD14, PSMD2, PSMD3, PSMD6, PSMD7, PTBP1, PTCD3, PTDSS1, PTOV1, PTPMT1, PTPN13, PTPN14, PUF60, PUS1, PYCR1, PYCR2, PYCR3, PYGL, QRICH1, QTRT2, RAB11FIP2, RAB11FIP5, RAB1B, RAB3GAP1, RABL3, RACGAP1, RACK1, RAD17, RAD23B, RAD50, RADX, RAF1, RALGAPB, RALY, RAN, RANBP1, RANBP2, RANBP9, RANGAP1, RAPGEF6, RARS1, RARS2, RAVER1, RBBP4, RBBP5, RBBP7, RBFA, RBFOX2, RBM10, RBM14, RBM15, RBM23, RBM25, RBM27, RBM28, RBM39, RBM4, RBM42, RBMX, RCC1, RCC2, RCN1, RCN2, RECQL4, RFC1, RFC2, RFC3, RFC4, RFC5, RHOA, RHOT2, RICTOR, RIF1, RING1, RINT1, RIPK4, RLIM, RNASEH2A, RNF2, RNF20, RNF40, RO60, RPA1, RPA2, RPA3, RPAP1, RPL10, RPL10A, RPL11, RPL12, RPL13, RPL14, RPL15, RPL17, RPL18, RPL18A, RPL19, RPL21, RPL22, RPL22L1, RPL23, RPL24, RPL26, RPL27, RPL27A, RPL3, RPL30, RPL32, RPL36, RPL38, RPL4, RPL5, RPL6, RPL7, RPL7A, RPL8, RPL9, RPLP0, RPLP1, RPLP2, RPN1, RPN2, RPP30, RPRD2, RPS10, RPS11, RPS12, RPS13, RPS14, RPS15, RPS15A, RPS17, RPS18, RPS19, RPS2, RPS20, RPS23, RPS24, RPS25, RPS26, RPS27, RPS28, RPS3, RPS3A, RPS4X, RPS5, RPS6, RPS7, RPS8, RPS9, RPSA, RRBP1, RRM1, RRP12, RRP1B, RSAD1, RSU1, RTCB, RTEL1, RTKN, RUVBL1, RUVBL2, S100A7, SAE1, SALL2, SAMHD1, SAP130, SAP30, SAP30L, SARS2, SART1, SAV1, SBF1, SCAF1, SCFD1, SCRIB, SDF2L1, SDF4, SDHA, SEC13, SEC16A, SEC61A1, SEC61A2, SENP1, SENP3, SERBP1, SERPINH1, SET, SETD2, SETD5, SF1, SF3A1, SF3A2, SF3A3, SF3B1, SF3B2, SF3B3, SF3B4, SF3B6, SFPQ, SFXN1, SFXN4, SHCBP1, SHMT1, SHMT2, SHPRH, SIMC1, SIN3A, SIN3B, SINHCAF, SIPA1L2, SKIC2, SKIC3, SKIC8, SKP1, SLC1A5, SLC25A1, SLC25A10, SLC25A11, SLC25A13, SLC25A22, SLC25A26, SLC25A3, SLC25A5, SLC25A6, SLC3A2, SLC4A1AP, SLIT2, SLK, SLU7, SLX9, SMARCA1, SMARCA4, SMARCA5, SMARCAD1, SMARCC1, SMARCC2, SMARCE1, SMC1A, SMC2, SMC3, SMC4, SMC6, SMN2, SMTN, SMU1, SND1, SNRNP200, SNRNP40, SNRNP70, SNRPB, SNRPD1, SNRPD2, SNRPE, SNRPF, SNW1, SNX9, SOD1, SON, SPART, SPC24, SPEN, SPICE1, SPINDOC, SPNS1, SPTAN1, SPTLC1, SPTY2D1, SQSTM1, SRGAP2, SRP14, SRP68, SRP9, SRPRA, SRPRB, SRRM1, SRSF2, SRSF3, SRSF9, SSB, SSBP1, SSR1, SSR3, SSR4, SSRP1, ST13, STAG2, STARD3NL, STAU1, STIP1, STK10, STK4, STMN1, STOML2, STRAP, STUB1, SUB1, SUCLA2, SUCLG1, SUCLG2, SUDS3, SUGP2, SULF2, SUN2, SUPT16H, SUPT5H, SUPT6H, SWT1, SYF2, SYNCRIP, TADA3, TAF1, TAF10, TAF1C, TAF2, TAF4, TAF6L, TAF9B, TAGLN2, TANGO6, TARDBP, TARS1, TARS2, TASOR, TASOR2, TBC1D10B, TBC1D15, TBC1D9B, TBCB, TBCD, TBL2, TCAF1, TCEAL4, TCERG1, TCF25, TCOF1, TCP1, TECR, TEFM, TELO2, TERF2, TERF2IP, TET1, TFAM, TFDP1, TFIP11, TGS1, THOC1, THOC2, THRAP3, THTPA, TICRR, TIGD5, TIMM23, TIMM50, TIPRL, TK1, TKT, TLK2, TLN1, TMA16, TMCO1, TMEM165, TMEM209, TMEM263, TMEM33, TMOD3, TMPO, TMX1, TMX3, TNPO1, TNRC18, TOM1, TOMM70, TOP2A, TOPBP1, TOR1AIP2, TP53, TPI1, TPP1, TPR, TRAM1, TRIM25, TRIM27, TRIM28, TRIM32, TRIM37, TRIP12, TRIP13, TRIP6, TRMT10C, TRMT112, TRMT1L, TRMT2A, TRRAP, TSC2, TSEN34, TSNAX, TSPYL1, TSR1, TSSC4, TTC27, TTC5, TTF2, TTK, TUBA1A, TUBA1C, TUBA4A, TUBAL3, TUBB, TUBB2A, TUBB2B, TUBB3, TUBB4A, TUBB4B, TUBB6, TUBB8, TUBG1, TUBGCP2, TUFM, TWF2, TXN, TYK2, U2AF1, U2AF2, U2SURP, UBE2M, UBE3C, UBN1, UBN2, UBR4, UBR5, UBR7, UBXN1, UCHL5, UCK2, UCKL1, UFL1, UGGT1, UGGT2, UNC45A, UPF1, UPF3B, UQCRC2, UQCRH, URB1, URI1, USP1, USP16, USP22, USP33, USP39, USP7, UTP11, UTP14A, UTP15, UTP4, UTRN, VAPA, VARS1, VAT1, VBP1, VCP, VDAC2, VDAC3, VIM, VPS13A, VPS4A, VPS51, VRK2, VWA8, WAPL, WDHD1, WDR11, WDR12, WDR26, WDR3, WDR33, WDR36, WDR48, WDR5, WDR59, WDR6, WDR76, WDR77, WDR82, WEE1, WIZ, WNK1, WRNIP1, WT1, WWP2, XAB2, XPNPEP3, XPO1, XPO5, XPOT, XRCC5, XRCC6, XRN1, XRN2, YARS1, YBX1, YEATS2, YEATS4, YME1L1, YTHDC2, YTHDF2, YWHAB, YWHAE, YWHAG, YWHAH, YWHAQ, YWHAZ, YY1AP1, ZBED5, ZBTB33, ZBTB35, ZC3H11A, ZC3H18, ZC3H3, ZC3HAV1, ZCCHC8, ZFC3H1, ZKSCAN1, ZKSCAN8, ZMPSTE24, ZNF100, ZNF121, ZNF195, ZNF226, ZNF24, ZNF281, ZNF318, ZNF324, ZNF429, ZNF451, ZNF460, ZNF589, ZNF638, ZNF644, ZNF655, ZNF687, ZNF746, ZNG1A, ZNHIT3, ZNHIT6, ZWINT
Column: pone.0259128.s010.xlsx-BRMS1_S237D-Unnamed_0; pone.0259128.s010.xlsx-BRMS1_S237D-Unnamed_34
Caption: tag alone. A total of 15 purifications were completed and 5085 prey proteins identified (**S1 File**)  (XLSX)  Click here for additional data file

Paper: PMC8598058 (part 5 of 6)
